Paper: PMC11951040
Source: Rummagene, which extracts columns of genes from supplementary tables. Genes are given as human symbols even where the study used another organism, and not in the table's order.

Column: main.nxml-Table_1-Protein
Genes (37): MECP2 KDM5B KMT2C TLK2 SMARCA4 EHMT1 SMARCB1 KMT5B BRWD1 ASH1L SS18L1 ARID1A SMARCA2 ARID1B DNMT3A KMT2A KDM4A MBD5 EZH2 EP300 CHD9 DNMT3B KDM6B SMARCC2 SMARCE1 KMT2E SETD5 H2BC5 KDM5C SETD1A KDM5A CHD2 CHD8 WAC AUTS2 CREBBP ZMYND8

Column: main.nxml-Table_1-Gene
Genes (39): KDM6B MECP2 SMARCA4 WAC DNMT3A MBD5 SETD5 SMARCA2 ASH1L KDM5A ARID1B KMT2C SMARCB1 H2BC5 DNMT3B ARID1A SMARCE1 EP300 CHD9 KDM5B TLK2 KMT2E KMT5B EHMT1 SETD1A CHD8 POGZ AUTS2 CHD2 SMARCC2 KDM5C KMT2A ZMYND8 CREBBP SS18L1 KDM4A EZH2 BRWD1 KMT2D

Column: main.nxml-Table_1-Other_Common_Aliases
Genes (12): KDM5C EP300 KMT2E KDM5B SS18L1 EZH2 SMARCE1 EHMT1 SMARCC2 SMARCB1 SETD1A ASH1L
